Paper: PMC2798073
Source: Rummagene, which extracts columns of genes from supplementary tables. Genes are given as human symbols even where the study used another organism, and not in the table's order.

Column: stem0027-1847-SD7.xls-SU5402_FGF_compare_KEGG-Genes_in_FGF
Genes (10): CASP3, CBR3, CCNA1, ITGAM, LDHA, LEFTY1, PIM1, SDC3, SRC, UPP1

Column: stem0027-1847-SD5.xls-List1-Unnamed_3
Genes (405): AASS, ACAT2, ACOX1, ADM, ADPGK, ADRA2C, AGL, AGO4, ALPK1, AMPD3, ANKK1, ANOS1, ANXA1, ANXA2, ANXA3, ANXA4, AP2B1, APOL4, ARHGEF16, ARHGEF9, ARID3A, ARNT2, ASB16, ATG3, ATP1A2, ATP6AP1, ATP6AP2, ATP6V1E2, BCL3, BEX1, BEX2, BKGD, BLVRA, BMP7, BNIP3, BNIP3L, BTG3, C3orf18, CA14, CALB1, CAMK1D, CAPZB, CARHSP1, CASP3, CBR3, CCDC167, CCN1, CCNA1, CCND2, CCNDBP1, CD24, CD44, CD81, CDH22, CDKAL1, CDKN1C, CEMIP2, CENPH, CEP162, CGNL1, CHRNG, CHST15, CHST8, CITED2, CKS1B, CLC, CLK1, CMPK1, CNMD, CNN1, COL12A1, COL1A1, COL9A1, COL9A3, COMTD1, CORO1C, COX6C, CRABP1, CSRP2, CTDSP1, CTH, CTSL, CTSV, CUEDC1, CYP1B1, CYP2B6, DAPK3, DARS1, DCPH1, DCPS, DDIT4, DEPTOR, DHFR, DLC1, DLK1, DNAJB6, DNAJC15, DNMT3B, DNMT3L, DR1, DSP, DUSP1, DUSP5, EDNRB, EFNA1, EFNB1, EGR1, EIF4A2, ELOVL6, EML1, EML4, EPAS1, ERP44, ETV4, EZR, FAM107B, FAM209B, FANCC, FANCL, FBXL16, FBXO25, FEZ1, FGF13, FGFR1, FGFR3, FHL2, FOS, FRAT2, FST, FZD5, FZD8, GABARAP, GAL, GALNT3, GAPDH, GDF15, GID4, GK2, GLIPR2, GLUD1, GMPS, GNAZ, GNG13, GNG4, GNL3, GNPTG, GOLGA5, GOT2, GP2, GPC4, GPR153, GPR156, GPRASP2, GRHL1, GRIN1, GSTO1, H2AC18, HCK, HERPUD1, HES4, HESX1, HIPK2, HK1, HMGB2, HMGCR, HMGCS1, HMOX1, HNRNPA0, HPGD, HRK, HSPA1A, HSPA2, IDO1, IER2, IFITM1, IGF2BP1, IGFBP2, IGFBP4, IKBIP, IL6, ILDR1, IQCE, IRF2BP2, IRX2, ITGAM, JAG1, JDP2, JKAMP, JUND, KANK2, KCNH2, KCNH6, KIAA0753, KIFC2, KLC3, KLF8, KLHL2, KRT18, KRT8, LAPTM4A, LBX1, LDHA, LEFTY1, LHPP, LIMA1, LRFN5, LRRC14, LUC7L3, MAFB, MAK16, MED13L, MED27, METRNL, MLF1, MLLT11, MORC4, MRPL32, MRPL52, MRPS11, MSN, MSX2, MVK, MYB, NDUFA1, NDUFAB1, NECTIN3, NEK3, NELFE, NELL2, NFE2L2, NFE2L3, NFKBIA, NLRP2, NMI, NMU, NOP56, NR2F2, NRAS, NSMAF, NUDT4, OAZ2, OCIAD2, OMA1, OVOL1, P3H2, PALM2AKAP2, PCDH11Y, PCOLCE2, PDCD2, PDE4C, PDGFA, PDZD7, PERP, PGAM1, PGAP4, PHC1, PHLDA2, PIF1, PIM1, PIM2, PIM3, PINK1, PLCD3, PLPP1, PLS3, PNMA3, PNPO, POLH, POLR1B, PORCN, POU2F2, POU5F1, PPID, PPP1R1A, PRAM1, PRB3, PRKAR1A, PRSS8, PRUNE1, PTH1R, PTN, PTPRF, PTTG1, PUS1, PXN, PYCARD, RAB11FIP1, RAB11FIP4, RARRES2, RASD1, RCAN1, RFPL2, RFPL3, RGPD8, RGS16, RGS2, RHBDF2, RMND1, RNF2, RPL26, RPL39L, RPS20, RUNDC1, RYBP, S100A10, S100A11, S100A13, S100P, SALL2, SAT1, SC5D, SCCPDH, SCD, SCG5, SCHIP1, SCML1, SCP2, SDC1, SDC3, SELENOK, SEPHS1, SESN1, SESN2, SFRP1, SGK1, SIPA1L2, SLC16A3, SLC19A2, SLC22A17, SLC25A16, SLC27A1, SLC38A2, SLC39A8, SLC66A2, SLCO4A1, SLITRK2, SNURF, SNX4, SORL1, SP1, SPATS2L, SPCS2, SPEG, SPMAP2, SPP1, SPRY4, SRC, SRD5A3, STAC2, STEAP1, STK26, STMN3, STOM, SULT1A3, SUPT16H, SYNPO2L, SYT6, TAFA5, TAGLN2, TATDN2, TCEAL2, TCEAL4, TCEAL9, TCF15, TERF1, THAP1, THEMIS2, THSD1, THY1, TIMP4, TLE5, TMBIM4, TMEM33, TNFRSF10B, TNFRSF8, TNFSF14, TOX4, TP53BP2, TRIB3, TRIM49, TSHZ3, TXNIP, UBOX5, UGCG, UPK3B, UPP1, USP18, USP9X, VAMP7, VAMP8, VGF, VIM, VPS37C, WASF1, WDHD1, WIPF1, XPO1, XYLT2, YEATS2, ZBTB20, ZC3H8, ZFP36L2, ZKSCAN1, ZNF350, ZNF395
